Gene lists read by software from the paper's tables and supplementary files (Rummagene). Names were converted to human gene symbols, whatever the organism studied; row order is not kept.

Genes (22): FGFR1 BIRC2 ITGA8 LAMB1 PLAU CTNNB1 KRT14 SERPINB2 CASP1 SDC1 ITGA9 IL1B BIRC3 NME1 ITGB8 TNF FGF1 ESR1 KRT18 KRT13 KRT19 TGFB1
Column: 1757-2215-5-7.nxml--Downregulated_in_MFOC3
Caption: down-regulated genes (< 0.50-fold change) in MFOC3 cells. Selected genes are listed in Table **2**  Selected genes shown to be differentially expressed between Foc3 and MFOC3 cells by transcriptomic profilingGene SymbolKRT19KRT14ITGB8KRT13KRT18CASP1ITGA9ESR1NME1Upregulated in MFOC3PAI2IL1BTNFAPI2TGFB1PLAUFGFR1API1ITGA8LAMB1FGF1SDC1CTNNB1

Paper: PMC3293087
